Paper: PMC7719974
Source: Rummagene, which extracts columns of genes from supplementary tables. Genes are given as human symbols even where the study used another organism, and not in the table's order.

Column: main.nxml--mRNA_target
Caption: we present a summary of some crucial miRNAs and their eventful roles in carcinogenesis (**Table 1**)  Altered microRNA (miRNA) expression in renal cell carcinomaLAMA4SLC27A4, CD55ZEB1KLF6PTENFRKZEB2FLOT1SENP1FOXO3WNT2PDCD4HMGA1
Genes (12): HMGA1, PDCD4, KLF6, WNT2, FOXO3, ZEB1, FLOT1, ZEB2, PTEN, LAMA4, SENP1, FRK
